Paper: PMC10533524
Source: Rummagene, which extracts columns of genes from supplementary tables. Genes are given as human symbols even where the study used another organism, and not in the table's order.

Column: 41598_2023_43368_MOESM9_ESM.xlsx-Hurdle_mast_case_vs_control-Hurdle_MAST_mast_cells_asthma_vs_healthy_Horses_FN_and_B_excluded
Caption: of the DE approaches (significance threshold; FDR < 0.1, log2ratio ≥ 1, Supplementary Tables S7–**S10**)  Supplementary Table S10
Genes (47): HDC CAST LUC7L3 HMGCS1 SERBP1 MYL6 HNRNPM CNBP MT-ND5 PLCB4 FKBP5 EMILIN2 BDP1 AKAP13 RBM34 RPS29 HSP90B1 LMO4 MT-ND2 LCP1 S100A4 RPS28 EIF3A LPIN1 HNRNPH1 ANXA1 BCLAF1 HNRNPD SLC18A2 JADE2 PNN AHNAK MATR3 TXNIP SRRM2 IQGAP1 MT-ATP8 NUCLEOLIN PDCD4 CST3 GNPTAB IL33R EPB41L2 HPGDS CANX RGS1 RGS13

Column: 41598_2023_43368_MOESM9_ESM.xlsx-Hurdle_mastcell_mastocytic-Hurdle_MAST_mast_cells_asthma_excluding_MW_O_Z_FN_vs_healthy_excluding_B
Caption: of the DE approaches (significance threshold; FDR < 0.1, log2ratio ≥ 1, Supplementary Tables S7–**S10**)  Supplementary Table S10
Genes (48): SRRM2 IFI6 HNRNPD HSPA9 SH3BGRL3 MT-ND2 SLC18A2 RBM34 HNRNPM HNRNPH1 HDC MATR3 ARF6 HMGCS1 RPL5 PNN MYL6 HPGDS BDP1 EIF1 HSP90B1 RGS13 EPB41L2 ITM2B FKBP5 LMO4 RPS28 TXNIP MT-ND5 TRIP11 IL33R AKAP13 CAST CD84 AHNAK RPS29 IQGAP1 PDCD4 LUC7L3 ACSL4 EIF3A MT-ATP6 RGS1 GATA2 MT-ATP8 CNBP LCP1 CYP51A1

Column: 41598_2023_43368_MOESM9_ESM.xlsx-Hurdle_neutrophil_case_vs_contr-Hurdle_MAST_neutrophils_asthma_vs_healthy_Horses_FN_and_B_excluded
Caption: of the DE approaches (significance threshold; FDR < 0.1, log2ratio ≥ 1, Supplementary Tables S7–**S10**)  Supplementary Table S10
Genes (43): ALOX5AP UBC IFI27 CCNL1 RPS3A UBB IVNS1ABP HSP90AA1 IL4R SSH2 CSF3R DDX5 IGSF6 IDO1 EVI2B IFI6 GLIPR1 SNX10 LCP1 MRPL15 CLK1 TMEM154 DUSP1 ARPC3 CTSZ SELL HNRNPU STK17B ARHGAP30 TXNIP MXD1 LGALS1 ISG15 S100P TREM1 RIPOR2 CHCHD2 HNRNPA2B1 RGS2 NUB1 VASP PTPRC GPCPD1

Column: 41598_2023_43368_MOESM4_ESM.xlsx-Annotated_T-cell_clusters-Cluster_markers_Compute_Biomarker_Partek_Flow_every_cluster_compared_with_all_other_t-test
Caption: were identified when comparing the two CD8+ T cell clusters (Fig. 2c; Supplementary Fig **S4**)  Supplementary Table S4
Genes (10): CCR2 LAG3 CXCR3 CCL5 JAML MAPK13 GZMK CGA NKG7 GZMA

Column: 41598_2023_43368_MOESM4_ESM.xlsx-Annotated_T-cell_clusters-Unnamed_3
Caption: were identified when comparing the two CD8+ T cell clusters (Fig. 2c; Supplementary Fig **S4**)  Supplementary Table S4
Genes (28): SRGN IL7R ANKRD12 TPM4 JUN TNFSF13B ARL4A PABPC1 BLTP1 CXCR4 MX2 RGS1 IFNAR1 CD40LG CHD3 KLRF1 ING2 CPD EML4 GATA3 BTG1 SAMSN1 ANXA1 NICOL1 LTB EPB41 CAMK4 JUNB

Column: 41598_2023_43368_MOESM4_ESM.xlsx-Hurdle_CD8EMvsCDTR-Differential_expression_analysis_CD8_TR_compared_with_CD8_EM_Two-step_Hurdle_model
Caption: were identified when comparing the two CD8+ T cell clusters (Fig. 2c; Supplementary Fig **S4**)  Supplementary Table S4
Genes (35): ITGAE ARL6IP5 VIM ARHGDIB MYL6 IFI6 CD74 SLC26A3 LAPTM5 S100A4 PRRC2C IFI27 ANXA1 SH3BGRL3 S100A11 RBPJ LGALS1 S100A6 CD2 GZMK TRIP11 ARPC2 KLRD1 PNISR S100A10 ITGB1 JAML GBP6 GLIPR1 SRRM2 ACTB RESF1 CGA TRAT1 LUC7L3

Column: 41598_2023_43368_MOESM4_ESM.xlsx-Hurdle_CD4_ISG_vs_CD4_S100-Differential_expression_analysis_CD4_ISG-Hi_compared_with_CD4_S100-Hi_T-cells_Two-step_Hurdle_model
Caption: were identified when comparing the two CD8+ T cell clusters (Fig. 2c; Supplementary Fig **S4**)  Supplementary Table S4
Genes (73): TLN1 CORO1A CXCR4 SAMD9 S100A11 MACF1 RPS29 VIM PSAP EMP3 CLIC1 HMGB2 ACTG1 S100A4 ISG15 UBD ARF6 KMT2A ANXA2 SAMD9L LGALS1 CDC42 ANXA1 IFI6 SH3BGRL3 RNF213 FKBP5 ENO1 S100A6 EIF2AK2 GBP6 CGA MYCBP2 SLC26A3 EPB41 CAST MYL6 CFL1 AMDHD2 RPS5 IRF7 ARPC2 MX2 MT-CO1 MYL12A MX1 ZNFX1 RGS1 YWHAB EZR PNRC1 IFIT3 GLIPR1 EPSTI1 ZBP1 NME2 ARL6IP5 XAF1 GIMAP7 CHD1 FABP5 PARP15 HSPA8 ELF1 ACTB TXNIP S100A10 LRRFIP1 SETX RHOA ATM RPS6KB2 IL7R

Column: 41598_2023_43368_MOESM6_ESM.xlsx-Goblet_vs_Mast_cells-Gene_symbol
Caption: clusters MC1 and MC2 had the most prominent expression profiles (Fig. 4b; Supplementary Table **S6**)  Supplementary Table S6
Genes (84): KMT2E HNRNPH1 CLCA1 MT-CO1 VIM ACSL4 CANX AGR3 FOXP1 GOLGB1 SCGB3A2 RHEX FCER1A PDCD4 AKAP9 SCGB1A1 BHLHE40 CLINT1 S100A10 DDX5 CD84 MT-ND5 MACF1 RET SCIN TLN1 DEFB1 HPGDS PRDX6 CST3 TPM3 SRGN LTC4S DBI WFDC2 ITM2B LAPTM5 ALDH2 TFF3 CAPG TXNIP SON ARL6IP5 FXYD3 CTSH PNISR CYTH3 GNPTAB EMILIN2 ARHGDIB LUC7L3 AKAP13 GCSAML GATA2 SH3BGRL3 MITF TPT1 FCER1G CYP51A1 PRRC2C SH3KBP1 MS4A2 CCDC88A TSPO ALOX5 VMO1 MT-ATP8 ALOX5AP ITPRID2 MT-ATP6 RPL10A CYP2F1 LRRFIP1 LMO4 LGALS1 S100A6 SYNE4 ALDH1A1 MT-ND2 EPB41L2 S100A4 LGALS3 S100P PLCB4

Column: 41598_2023_43368_MOESM6_ESM.xlsx-Neutrophils-Cluster_markers_Compute_Biomarker_Partek_Flow_every_cluster_compared_with_all_other_t-test
Caption: clusters MC1 and MC2 had the most prominent expression profiles (Fig. 4b; Supplementary Table **S6**)  Supplementary Table S6
Genes (86): NSMAF ATP2B1 AMDHD2 EIF4A1 EMP1 WBP4 GPCPD1 HMGCS1 DYNLT1 ACIN1 SLA SPAG9 ALOX5 VSIR MBP CTSD IFNAR1 PDCD5 SPRTN SLC26A2 SOAT1 CXCR4 CLIP1 TALDO1 TG MAGOH ATP6V1G1 SEC31A GNB1 NCF2 RHOA NFE2L2 KPNA3 GGNBP2 SORT1 EIF4EBP1 NANS CD68 ZFAND2A HMGB1 TPM3 OAT TMEM43 ACTN1 REEP3 GABARAP PTPRE NT5C3A JAML CLK1 TBC1D9 CSDE1 SDCBP UBAP2L DMXL1 HNRNPF ATOSA SC5D CSGALNACT2 SLPI ANKRD12 DUSP1 HMGCR ATP6V1F KLF4 SMPD1 AKAP13 IDI1 KLF6 LDLR KLF13 JUN ANXA5 SARNP SMARCC2 TSC22D3 SH3BP5 FRG1 FTL FBXW7 CYP51A1 MAPRE2 MSMO1 PATL1 EML4 RNF20

Column: 41598_2023_43368_MOESM6_ESM.xlsx-Neutrophils-Unnamed_3
Caption: clusters MC1 and MC2 had the most prominent expression profiles (Fig. 4b; Supplementary Table **S6**)  Supplementary Table S6
Genes (86): KCNJ2 CLPX SNX10 WARS1 TLR4 CLEC2B CASP4 PLSCR1 CASP7 SMU1 TAGAP ATP6V1A WDR1 PDE4B MOGAT1 GBP6 TAP1 IER3 NUB1 IRF1 STEAP4 BATF3 SOD2 STX11 HIP1R TAPBPL RGS18 CCRL2 UPP1 FCAR HSD11B1 CASP3 SLC2A6 TNIP1 RABL6 MARCKSL1 CD38 IL1B PRDM1 PTPN1 PNRC1 FGD4 TNFSF10 ADK FYB1 ACOD1 MECR TFEC EGR1 EHD1 NFKBIA NMI ACSL5 MTHFD2 HHEX TAP2 PLEK TNFAIP2 CA12 BCL3 PLAUR GBP5 SAMSN1 P2RY13 ACAP1 TANK MAFF STAT1 EPSTI1 HNRNPR MR1 NFKB2 SKAP2 LIMK2 LPCAT2 PSMB10 FGR PSMB9 IDO1 RIGI PSTPIP2 SLC25A28 BIRC3 CXCL8 PIK3AP1 TOP1

Column: 41598_2023_43368_MOESM6_ESM.xlsx-DC_clusters-Unnamed_3
Caption: clusters MC1 and MC2 had the most prominent expression profiles (Fig. 4b; Supplementary Table **S6**)  Supplementary Table S6
Genes (122): DDX60 CD36 ACP2 GSTO1 MAMDC2 CPM UNC93B1 TIMP2 PINK1 GFRA4 PLD3 SPP1 EMP1 TRPM1 ADAM9 KCNQ1 PSAP CLEC2B SIRPB2 FTH1 PRIMPOL GPCPD1 FILIP1L C1QB CTSZ SERPINB8 CSF1R TNFSF13 GLUL FRMD4B AMDHD2 DRAXIN ANXA1 COLEC12 RIN2 NME7 RGS2 SLC16A1 BLVRA PLTP TLR2 CD44 FKBP5 MITF TCF7L1 IFNGR1 SELENOP HBEGF IFIT2 ACP5 ANXA2 GTF2A2 RIGI NAAA ACO1 MS4A7 HSD11B1 IFI27 APOE CLEC1A CD163 GNS CD14 TCN2 PRNP BLNK AOAH TNFSF10 LYZ HNMT TREM2 FAM149A ME1 DAB2 SNX10 ATP1B1 TEC IFI6 DPYD TCF7L2 NPL ABCA9 C4BPA FTL CAMKK2 GPNMB ADK LAMP1 FCER1G HSD17B11 SNX24 CCL13 HTRA1 SLC2A6 C2 MSR1 VIM CD68 DCSTAMP MRAS P2RY13 ALDH2 NCF2 ZEB2 LIPA HMOX1 GIMAP7 FN1 ASAH1 MNDA MECR CLEC4E ALDH1A1 PHRF1 FURIN TPM1 ASPH SGMS2 CASP4 FMN1 GIMAP6 CREG1

Column: 41598_2023_43368_MOESM5_ESM.xlsx-AM_cluster_markers-Unnamed_9
Caption: (> 300 differentially expressed genes compared to cluster AM3 (Supplementary Fig. S7; Supplementary Table **S5**)  Supplementary Table S5
Genes (48): P2RX4 CD99 CXCL16 LGALS1 LGALS3 TNFAIP6 LIMCH1 LGMN LIPA CD68 EMP1 TXN PRDX1 SLC16A1 PEBP1 UBD CTSH RARRES1 SOD2 CXCL8 BLVRB MRAS CTSB ARHGAP25 PLA2G7 IL7R IL4I1 IL10RB SLC49A4 HACD4 CTNNAL1 DDIT3 SGK1 ANXA4 CTSD MS4A7 BACE2 USP35 CD84 SRXN1 GPNMB BHLHE40 ZFP36L1 ATP1B1 S100A11 IFNAR1 DCSTAMP HCFC2

Column: 41598_2023_43368_MOESM5_ESM.xlsx-DE_AM5_vs_AM2_3_4-Differential_expression_analysis_AM5_compared_with_AM2_3_4_Two-step_Hurdle_model
Caption: (> 300 differentially expressed genes compared to cluster AM3 (Supplementary Fig. S7; Supplementary Table **S5**)  Supplementary Table S5
Genes (81): SELENOP PSMA7 ITGAX LGALS3 ZC3H15 HSP90B1 RWDD1 DAB2 ADD3 CBX3 NOP56 VASP SMARCA5 UQCRQ GPNMB C1QBP ALDH3A2 EIF5B LTA4H PRRC2C SYNCRIP HSPA5 NIFK SMC3 TPM3 CTSS HSPH1 HSPD1 CCL24 RBM25 CEBPZ PEX11A NUCLEOLIN GSPT1 BMS1 HSP90AB1 PRP4K TCERG1 EGLN3 NANS ALOX5AP CCL8 WDR43 MPHOSPH6 PAK1IP1 SMPDL3A CORO1A RSL1D1 PLIN2 MECR PKM CTSH POLR2L MAMDC2 MYOF CD36 SERBP1 IFIT3 TXNIP APEX1 NME1 DDX21 NOLC1 NOP58 SSB TPM4 GAPDH HSD17B11 PSMA4 ITM2B ATP5MC1 HSP90AA1 AIMP1 MRC1 SFPQ CCDC88A EIF3A NOC3L CCAR1 CALR CDT1

Column: 41598_2023_43368_MOESM7_ESM.xlsx-Hurdle_macro_case_vs_control-Hurdle_MAST_macrophages_asthma_vs_healthy_Horse_FN_and_Horse_B_excluded
Caption: S7 and the complete sets of DE genes can be found in Supplementary Tables **S8**  Supplementary Table S8
Genes (20): CD164 FABP5 DDX5 MRC1 ADD3 CALM2 ATP10A PLIN2 GLUL TXNIP FKBP5 HNRNPA2B1 RPS28 CCL24 LGALS3 RPS29 ANXA1 MT-ATP8 CD44 UBC

Column: 41598_2023_43368_MOESM7_ESM.xlsx-Hurdle_macro_mastocytic-Hurdle_MAST_macrophages_asthma_excluding_MW_O_Z_FN_vs_healthy_excluding_B
Caption: S7 and the complete sets of DE genes can be found in Supplementary Tables **S8**  Supplementary Table S8
Genes (33): SLC26A3 ATP10A CD164 SHTN1 CD14 DDX21 MT-ATP8 GPCPD1 UBC LYZ PLIN2 CALM2 TSTD3P ADD3 CCL24 MRC1 ANXA1 FKBP5 LGALS1 HNRNPH1 CD36 YWHAE RBPJ CAVIN1 CNBP DDX5 HNRNPA2B1 RPS29 CD74 GLUL RPS28 IQGAP1 COX17

Column: 41598_2023_43368_MOESM7_ESM.xlsx-MA3-case_vs_contr_Hurdle-Hurdle_MAST_macrophage_cluster_3_asthma_vs_healthy_Horse_FN_and_Horse_B_excluded
Caption: S7 and the complete sets of DE genes can be found in Supplementary Tables **S8**  Supplementary Table S8
Genes (34): YWHAE HSD17B11 RTN4 TM9SF3 COL4A1 MRC1 REEP3 FABP5 FKBP5 CD74 CD164 PPA1 SLC26A3 RPS29 CD36 LGALS3 GLUL NPTN CENPF ANXA1 PLIN2 MAMDC2 LAMB1 ATP10A CALCOCO2 DUSP1 MT-ATP8 LYZ GHITM LGALS1 CCL24 STX7 ARL6IP1 NUFIP2

Column: 41598_2023_43368_MOESM7_ESM.xlsx-MA5-case_vs_contr_Hurdle-Hurdle_MAST_macrophage_cluster_5_asthma_vs_healthy_Horse_FN_and_Horse_B_excluded
Caption: S7 and the complete sets of DE genes can be found in Supplementary Tables **S8**  Supplementary Table S8
Genes (23): LYZ ANXA1 CCL24 ADD3 MRC1 LGALS1 ALDH1A1 PPA1 CCDC47 PLIN2 DAB2 RBPJ FKBP5 RPS29 CNBP BZW1 GPCPD1 ATP10A HNRNPH3 YWHAE MT-ATP8 CD164 DDX5
